Paper: PMC11306176
Source: Rummagene, which extracts columns of genes from supplementary tables. Genes are given as human symbols even where the study used another organism, and not in the table's order.

Column: Table1.DOCX-0-Table_S1_Candidate_Genomic_Regions_Identified_by_ROH_Analysis_Indicative_of_Historical_Selection_in_Sub-Saharan_African_Cattle_Breeds_6
Genes (254): SNAPC4, NACC2, RABGAP1, VSTM4, ENTHD1, MAPKAP1, ZFAND4, ARHGAP22, ZDHHC12, DOLPP1, WBP2NL, PRRT1B, DESI1, MIEF1, HMCN2, FAM170B, TSPO, AGT, PBX3, GTF3C5, ACO2, ENTR1, POLR3H, MAPK8, SMIM45, SURF1, OR1L8, ZER1, CARD9, SEC16A, NFAM1, SH3GLB2, MED22, REXO4, RBX1, SULT4A1, TTLL11, NIBAN2, OR1B1, SNU13, TEF, TNFRSF13C, PTGS1, ADAMTS13, OR1L1, ASS1, PHYHD1, ZBTB43, CRB2, DBH, PTPA, SEPTIN3, DYNC2I2, SYNGR1, SACK1F, GBGT1, POMT1, EGFL7, PMM1, TCF20, NTNG2, MORN5, ADGRD2, CEL, MRTFA, PNPLA5, PTGES, PDGFB, VAV2, PHF5A, DNLZ, DRGX, LRRC18, ERCC6, SHISA8, SURF6, TSC1, ODF2, CCDC134, MIGA2, ENDOG, PACSIN2, TMEM250, SCUBE1, ST13, ENG, TIMM23, CBX6, CYP2D6, MPPED1, EP300, TOR1B, APOBEC3H, RALGDS, ZNF32, STRBP, NR5A1, CHADL, RPL12, NDUFA8, OR1N2, QSOX2, ARFGAP3, OR13A1, FPGS, TTF1, DOLK, CACNA1I, NR6A1, GPR107, CBX7, NPTXR, NAGA, SOX11, TTLL12, RPS19BP1, OR1L6, SLC2A6, PARG, CFAP77, RBM18, MVB12B, CHAT, RC3H2, GRAP2, SGSM3, ZBTB34, LRSAM1, ZNF79, PMPCA, ZNF22, OR1J1, NEK6, ZBTB26, KCNT1, NOTCH1, L3MBTL2, MGAT3, GGTA1, SLC2A8, ZBTB6, MCAT, TFAM, CXCL12, NDUFA6, RNF144A, UBAC1, FAM163B, PRRX2, FNBP1, SERHL2, MCHR1, CRAT, ADSL, MRRF, CAMSAP1, SURF4, GLT6D1, UCK1, RSAD2, CENPM, IER5L, RPL3, PTRH1, LRRC8A, LMX1B, GPSM1, COG2, SARDH, MARCHF8, FAM78A, DDX31, MYMK, ZC3H7B, TTC16, NUP214, TBC1D13, BARHL1, TOR2A, INPP5E, PTPN20, TNRC6B, NCOA4, OGDHL, GFI1B, FRMPD2, SPTAN1, WASHC2A, ANGPTL2, LHX3, SLC25A17, TOR1A, SREBF2, RALGPS1, DENND1A, CYB5R3, NUP188, XRCC6, CSDC2, OR1Q1, PLPP7, CFAP157, EFCAB6, DIPK1B, GLE1, MSMB, CDK9, OR1N1, TAB1, NTMT1, LCN9, SPOUT1, MEI1, OR1L4, SH2D3C, AGPAT2, PKN3, RASSF4, PSMB7, DAB2IP, ATF4, SLC18A3, ALOX5, STXBP1, CACFD1, GARNL3, ADAMTSL2, STKLD1, DEPP1, KYAT1, POLDIP3, LHX6, SURF2, ASB6, LHX2, PHETA2, USP20, PRRC2B, TMEM72, NCS1, XPNPEP3, RANGAP1, ABO, OR1J2, SETX, RAPGEF1, A4GALT, TTLL1, MED27, CMPK2, WDFY4, RPL7A, TOB2, SET

Column: Table1.DOCX-1-Table_S2_Candidate_Genomic_Regions_Identified_by_iHS_Indicating_Selective_Sweeps_in_Sub-Saharan_African_Cattle_5
Genes (47): RXFP2, USPL1, MEDAG, KCND3, FRY, MAGI3, AP4B1, EPHA5, CAPZA1, PPARGC1A, TAFA3, LRIG2, HSPH1, HIPK1, TEX26, CTTNBP2NL, B3GLCT, FILIP1, PPM1J, KCNQ5, RHOC, DHX15, IMPG1, PHTF1, ALOX5AP, MOV10, N4BP2L1, ZAR1L, N4BP2L2, ST7L, HTR1B, CFAP54, ELK3, SLC16A1, PTPN22, BRCA2, BCL2L15, CDK17, SENP6, WNT2B, MEI4, DCLRE1B, NEDD1, RSBN1, MYO6, PDS5B, RIMS1
